Paper: PMC12197605
Gene lists read by software from the paper's tables and supplementary files (Rummagene). Names were converted to human gene symbols, whatever the organism studied; row order is not kept.

Column: vaccines-13-00607.nxml-Table_A2-Antigen
Genes (11): CCR7 CD8A IFNG CD14 TNFRSF9 CD69 CD4 IL2 CD19 CXCR5 TNF
